Paper: PMC13713051
Source: Rummagene, which extracts columns of genes from supplementary tables. Genes are given as human symbols even where the study used another organism, and not in the table's order.

Column: v1.xml-Table_I-Target_genes
Genes (10): CCL20, EPHA5, GPD1L, HNF1A, HSP90B1, LAIR2, LILRB2, SKA3, TUBA1C, ZC3H12D

Column: v1.xml-Table_III-Target_Genes
Genes (5): CCL28, CD274, DDR1, EPHB2, FGF11
